Source: Rummagene, which extracts columns of genes from supplementary tables. Genes are given as human symbols even where the study used another organism, and not in the table's order.

Genes (7): PTGS2 GAPDH CDKN1A GPX7 CYBB IL6 MDM2
Column: PTR-40-6450-s002.docx-0-Table_S1_The_primers_used_in_qRT_PCR

Paper: PMC13753677
